Gene lists read by software from the paper's tables and supplementary files (Rummagene). Names were converted to human gene symbols, whatever the organism studied; row order is not kept.

Genes (70): CHRNA1 CHRNA10 CHRNA2 CHRNA3 CHRNA4 CHRNA5 CHRNA6 CHRNA7 CHRNA9 CHRNB1 CHRNB2 CHRNB3 CHRNB4 CHRND CHRNE CHRNG GABRA1 GABRA2 GABRA3 GABRA4 GABRA5 GABRA6 GABRB1 GABRB2 GABRB3 GABRD GABRE GABRG1 GABRG2 GABRG3 GABRP GABRQ GABRR1 GABRR2 GABRR3 GLRA1 GLRA2 GLRA3 GLRB GRIA1 GRIA2 GRIA3 GRIA4 GRID1 GRID2 GRIK1 GRIK2 GRIK3 GRIK4 GRIK5 GRIN1 GRIN2A GRIN2B GRIN2C GRIN2D GRIN3A GRIN3B HTR3A HTR3B HTR3C HTR3D HTR3E P2RX1 P2RX2 P2RX3 P2RX4 P2RX5 P2RX6 P2RX7 ZACN
Column: v1.xml-Table_1-Human_gene_name

Genes (18): GRIA1 GRIA2 GRIA3 GRIA4 GRID1 GRID2 GRIK1 GRIK2 GRIK3 GRIK4 GRIK5 GRIN1 GRIN2A GRIN2B GRIN2C GRIN2D GRIN3A GRIN3B
Column: v1.xml-Table_3-NC-IUPHAR_subunit_nomenclature

Paper: PMC2847504
